Paper: PMC9822106 (part 117 of 178)
Source: Rummagene, which extracts columns of genes from supplementary tables. Genes are given as human symbols even where the study used another organism, and not in the table's order.

Column: pcbi.1010761.s009.xlsx-Epi_GEMs-V4616
Genes (42): SP2, ATOSA, FLCN, ITGA1, YBX3, CLCA4, SLC16A11, FCHSD2, TTYH3, ATF1, MAPK8IP3, MYO6, SPMIP4, CYBRD1, DAB2, RFX5, BCL2L14, CEP78, NNT, PDS5B, PCIF1, ZMAT3, BLNK, SULF1, HSP90AA1, CHUK, PHF12, CHMP7, TC2N, MAN2C1, CEP250, BANK1, SLFN12L, LRRC26, REV3L, MTSS1, NLK, CPAMD8, ZKSCAN8, VWA5A, TBL1X, FZD10

Column: pcbi.1010761.s009.xlsx-Epi_GEMs-V4617
Genes (41): CRCP, PSME4, SUSD1, PILRB, AP5Z1, LAMB3, YPEL1, PRR14, NAP1L2, ZNF117, ZNF160, EP400, ZNF557, SLC38A7, GGT5, TRMT10B, TLK1, ARHGAP11B, ATG2B, NUP153, RAPGEF6, PDE4D, SDR39U1, ZBTB14, ZFYVE27, PAQR3, ZNF589, ANGPTL2, RPS6KA4, VPS52, MADD, DUSP28, APOE, CATSPER1, ZSCAN5A, EFHC1, LDLRAP1, MON1B, RNF111, MIIP, ZNF567

Column: pcbi.1010761.s009.xlsx-Epi_GEMs-V4618
Genes (43): CEACAM5, CPLX1, TLR5, NSMAF, SMAD7, CSF1, NBPF11, PTCH2, ID1, CPA3, DEFB4A, GNL3L, PRICKLE4, PHAF1, GSAP, TMEM176B, DGKE, SERPINB2, ATP11B, FEZ1, USP9X, ADAMTS9, ARHGEF15, MAFB, FSAF1, ATOSA, ZFAND4, ZNF304, FRMD3, DCP1A, RNF41, RPS29, STRADB, ESR2, PGM2L1, QRSL1, SLC2A6, TSHZ2, FAM13A, C5AR1, GRAMD1B, C3, KRT6A

Column: pcbi.1010761.s009.xlsx-Epi_GEMs-V4619
Genes (46): ABHD18, PI4KA, RCOR1, SLC25A42, ZNF184, DDI2, JADE2, FLVCR1, AKR1C2, CD68, IL1B, BLOC1S3, PRSS22, ATP10D, ADGRE2, SNTB1, FBXO31, KLHL2, NT5C3A, SS18L1, POMC, H3-5, GPR34, ATP1A3, CYB5R5, ADAMTS1, ARID3B, ANKAR, NOTCH4, MAST4, MAN2A1, ACTA1, CD69, ZNF836, MTMR4, SGSM2, TF, ASS1, PLEKHH2, TFF3, SDC1, DMXL1, ADAMTS6, ABHD2, SATB1, C1R

Column: pcbi.1010761.s009.xlsx-Epi_GEMs-V4620
Genes (44): ZNF626, SESN2, CH25H, RABL2A, KMT5C, S100A8, VIM, INO80D, ZNF136, CCDC30, PSD4, PCDH12, IKZF3, SLC39A8, SERAC1, NFATC1, NADSYN1, ADAM19, CYB5D1, SAMTOR, NOD2, C3orf38, MYB, ARMC8, CNOT6, S100PBP, AIF1, ZNF891, TMTC1, PLEKHM1, SYNE1, NOL4L, PLK2, ATP6V0A2, ZNF585B, PLAAT2, WHRN, ZNF844, RALGPS2, TMTC2, MTMR9, G2E3, EDEM3, SMIM43

Column: pcbi.1010761.s009.xlsx-Epi_GEMs-V4621
Genes (43): ZNF398, ATR, OTUD1, PPP1R3F, SERPINH1, CHML, BCAM, AP1S2, FKBP4, ZFAT, H4C5, ZNF493, RCAN1, C1QA, C12orf60, AGAP9, MMRN2, AEBP2, TMEM144, SYTL2, TNFRSF9, TIRAP, KRT80, PFKFB4, AGK, ELL2, LINS1, SSTR3, ZMYM5, PROK2, KCNA3, PROSER1, CD8A, RPGR, RASA2, WIPF3, DHX34, AKR1C3, CABLES2, NPDC1, THRA, FBLN2, RBKS

Column: pcbi.1010761.s009.xlsx-Epi_GEMs-V4622
Genes (42): DDX10, GJB2, AMMECR1, KLRG1, CSRP2, AP3S2, TCTN3, FAM53B, SMAD1, MMP2, VCPIP1, LTBP4, TRIM66, MMD, FEM1C, CASP2, ENC1, POC5, ZNF550, NCCRP1, C9orf72, RUFY1, MTMR3, ZNF646, TTC21B, IL1RAP, LGALS7B, FOXN2, LIG4, DENND4A, TMCC1, PIBF1, C11orf21, ZNF592, RNF103, KIAA0586, CTCF, COL14A1, ZNF407, PDGFRL, BATF, LY6D

Column: pcbi.1010761.s009.xlsx-Epi_GEMs-V4623
Genes (44): CHRNB1, RARRES2, CHST15, PTAR1, RHOT1, ATP2B1, RGS14, CYP2R1, TCP11L2, KRT4, NPL, SPNS2, GAS7, ZNG1B, CNPPD1, LENG8, CDC14A, ZCCHC2, EVI5L, PBRM1, ZCCHC8, PROX1, PLEKHO2, DFFB, HUS1B, MUC1, FBXL5, FAM193B, GNA15, AEBP1, DHRS1, AMFR, INTS3, ELF3, RASGRP3, ALDH1A3, DENND5A, RASD1, BCL2A1, PSTPIP2, SUGP2, FRAT1, TNNC2, LTB4R

Column: pcbi.1010761.s009.xlsx-Epi_GEMs-V4624
Genes (42): GCLM, DRC12, ZNF606, CCL18, FAM13C, ZNF615, OBI1, CUL4B, SLN, MCM3, PI3, ACTC1, PHLDA1, KBTBD7, ZGLP1, MINDY1, ZNF785, AREL1, ECE1, AQP3, LIPE, IQSEC1, ZXDA, PRMT2IP, CAVIN3, VAMP4, MIEF1, FSCN1, JAKMIP1, SPIN2B, AEBP2, ZNF557, KSR1, CTSO, ZNF799, RASGRP3, ADCY4, GNLY, GGA3, WDR54, GAS1, COG8

Column: pcbi.1010761.s009.xlsx-Epi_GEMs-V4625
Genes (40): TBCCD1, C18orf32, IRGQ, ARHGAP24, KBTBD7, DMTF1, NPPC, EGR3, TIPARP, RNF4, CCDC191, GRAP2, PI3, PSME4, KRT14, TDP1, PDZD8, HSPB1, THADA, PDK3, RAP1GAP2, PDE7B, LARP4B, SEL1L, PODXL, ADGRG1, HENMT1, BMAL1, ELL2, SLC16A11, MTMR1, ACE, FAS, CD247, TNFSF15, FBLN2, BNIP3, PALMD, ARMC8, SELENOM

Column: pcbi.1010761.s009.xlsx-Epi_GEMs-V4626
Genes (45): ZNF48, MBNL3, MTERF2, CEACAM5, MTMR9, PMS1, GAS1, PAPPA, GNG2, TXNRD1, ZSCAN5A, SNCA, JAK2, DMKN, A2M, UIMC1, NUSAP1, METRNL, LRP1, IDO1, RPRD1A, LRRC8C, ATXN7L2, TOP3B, SUZ12, PLEKHN1, GZMA, ZNF518A, METTL3, TESC, MAP3K12, CDK6, MMP19, RPA4, RASGEF1B, TRAPPC8, SNCG, OTUD7B, MCPH1, MFHAS1, ZNF143, PNP, EED, ARFGEF1, FAM221A

Column: pcbi.1010761.s009.xlsx-Epi_GEMs-V4627
Genes (43): SLC6A16, SYNC, LAIR1, ITPR1, ZNF329, CHD8, RGS2, TMPRSS11B, HEATR5B, NELL2, TRAPPC5, CNST, DLG1, CHD7, CD22, ZBED6, PTCH1, CASP10, TAF4, ALDH5A1, ATP6V1E2, AMY2B, CNNM2, R3HCC1L, NUP153, MIDEAS, VPS9D1, PRDM1, ARHGAP11B, GIPR, KLF2, PUS7L, KIFC2, FBXO46, HIP1R, CPD, MRI1, PRMT9, TMOD2, SLC37A3, RIC1, ARHGAP18, ZNF92

Column: pcbi.1010761.s009.xlsx-Epi_GEMs-V4628
Genes (43): ANKRD36C, PECAM1, TNS2, IRGQ, FAM228B, CPEB3, ARHGEF11, PSAP, MTFP1, NDE1, QTMAN, IGFL2, KAT2B, SENP1, MYLK, ZFX, RNF214, SLC38A9, FTH1, MAFF, SERPINI1, IL11, NXPH4, DENND2D, MMS22L, PTPRB, CREB3L2, ZNF222, FTL, EPS8L1, PAX5, PLEKHG3, TMEM182, ZNF875, CD24, CBX7, THRA, VAMP4, CCL28, FBXO31, THSD1, GRHL1, CPQ

Column: pcbi.1010761.s009.xlsx-Epi_GEMs-V4629
Genes (44): ISG20, SERPINI1, SMIM22, LAMC2, ZNF134, ARMCX3, CAPRIN2, UBE4B, EME2, TTC33, TRIB2, MAPK8IP3, ABHD17A, RIN2, FMNL3, DST, HILPDA, SMKR1, DPF3, CBLB, FYCO1, C20orf204, ANKRD28, IVL, CSF3, TFEB, ZNF600, BGN, NFATC2, SIDT2, RINL, CA5B, SNAPC4, ABCG1, NPIPA1, NBPF10, OSTM1, KCNE3, PLA2G6, MRPL10, TMPRSS2, KIN, FMO4, APBA2

Column: pcbi.1010761.s009.xlsx-Epi_GEMs-V4630
Genes (43): EBLN2, PDE7A, LIX1L, TMPRSS11A, LATS1, TSC22D2, GKAP1, NUP43, ITGA2, FCGBP, MTG1, SGF29, DBF4B, TGFA, VWA5A, RUBCN, ADA, KDM6B, GEM, ABCG1, MTO1, WHAMM, PCNX4, MAGEE1, EXOG, TUT1, C1orf174, VPS53, MUC1, CHFR, GNB4, ZSWIM9, EPHA1, FGFBP3, ARHGEF3, MACC1, NFE2L3, MLH3, TGM1, THBS1, PHLDA2, SPRR2D, CD96

Column: pcbi.1010761.s009.xlsx-Epi_GEMs-V4631
Genes (42): POM121C, PPP1R3E, CPQ, RAPGEF6, MAVS, INTS4, G0S2, SPINK2, ZNF230, MCTP2, ITGA6, POLD4, IFI30, ABCA4, LPAR5, HSD11B1, COG5, SKI, ALDH3B1, MAN2B1, ITM2C, ZNF25, ZNF517, FCER2, RPS6KB1, DNAH1, ADTRP, OPN3, BKGD, VIPR2, PATL2, CD8B, TTLL3, ZC2HC1C, BAZ2B, PHC3, FLCN, SLC30A1, FLVCR2, XAB2, TMTC1, PRKAA1

Column: pcbi.1010761.s009.xlsx-Epi_GEMs-V4632
Genes (44): DIPK2B, MID1IP1, GPR15LG, SLC25A24, ANKAR, ZKSCAN1, TENT5C, PPP1R12B, TRIM73, ZNF329, KIAA0040, SUPT3H, TNFRSF12A, MYL5, MRPS31, SEMA4A, DENND4B, ZNF484, VIRMA, HASPIN, POMT1, NBPF19, MAOB, CCDC88B, DHX57, PRICKLE4, BLTP2, WNT10A, APC, ZNF527, RAMP1, EPB41, EIF5A2, CEP192, MOB1B, PSD4, FBXO42, MBD5, PELI3, H2AC6, SCT, KLHDC7B, ADAT2, DAPK2

Column: pcbi.1010761.s009.xlsx-Epi_GEMs-V4633
Genes (43): ADGRF5, GPAT4, NFAM1, MICU2, DHX34, ZNF862, LMBRD2, FUT8, BORCS5, ZSWIM9, BCL2L14, IL2RB, GPR160, MT1H, TGFBR1, PFN2, METTL16, ARFGEF1, GRK3, ZNF276, PRKAR2B, IRF9, RGCC, TDRD9, FAM174B, LBH, GSE1, PXK, TLR1, MLYCD, TUBD1, SP1, CSAD, NMUR1, ASXL2, RNF146, CPNE2, SRGAP2, PRPF18, HIPK1, CIDEB, CDC20, SOWAHD

Column: pcbi.1010761.s009.xlsx-Epi_GEMs-V4634
Genes (40): ZSCAN26, KLHL15, HPSE, DUOX1, DNASE1, PRKAR2B, SLC16A11, MNMIP1, MSC, ZNF518B, SLC25A24, PPBP, HES4, HMG20A, RXRB, NDRG2, TARS3, USP12, ZCCHC8, DPEP2, PDGFRA, ABCA2, PPP1R21, SHLD2, VSIG1, MPPE1, ANKRD22, MAN1A1, MID1IP1, SLC27A3, CXCL11, GPCPD1, SLC35E3, SUN1, ZNF211, RRP12, TESC, SP1, ZBTB14, NREP

Column: pcbi.1010761.s009.xlsx-Epi_GEMs-V4635
Genes (41): ASCL2, RNF170, CCL19, CHST2, NTNG2, SETD2, EEF1G, ATAD2, ELL, CSF3, WDSUB1, CYB561D1, IDO1, ZNF419, TOR4A, LILRA5, SUCO, ZNF296, CCL3L3, EFHC1, CHN1, RPTOR, CTSZ, CCDC97, TRRAP, ITIH5, VEZF1, ZNF398, FCGR2A, PGBD4, CUX1, LCN2, NISCH, ZNF324, TMEM170A, ABCG1, ANKRD36B, DNAAF9, CD209, POMT1, MVB12B

Column: pcbi.1010761.s009.xlsx-Epi_GEMs-V4636
Genes (47): SELENOP, ZKSCAN3, PRR5L, DSE, XPO1, HPS1, TMEM86B, HSH2D, ZNF582, RCOR1, ADAMDEC1, LRIG2, STARD3, KIAA0040, FAM3D, GOLGA8A, DZIP3, EVI5, RBM27, PRKAR2B, TBC1D4, SOX2, TENT4B, ZBTB39, TNFRSF9, PXYLP1, MAP3K7CL, GAK, CAMK1, ZNF606, ZBTB41, IKZF5, KIFC2, SLC9B1, PUS7L, NOP9, S100A2, ETV3, PBX2, RNF113A, ZNF280C, WDR7, MGST1, ZC3H4, AP3S2, DUSP2, ZNF236

Column: pcbi.1010761.s009.xlsx-Epi_GEMs-V4637
Genes (41): OLIG1, BRD3, PTGER2, H6PD, IQCB1, ESYT2, CCDC82, UBE2C, MROH8, GJA1, TDO2, ATP2B4, ANK3, MZF1, SERPINB2, ZHX3, ME2, MMD, PTGS1, PPM1L, GMCL1, TRIM21, NPDC1, FAS, RELT, PPP3CB, ERN1, USPL1, RGS1, LIMD1, SUPT3H, ZNF394, MRNIP, ZNF641, SIPA1L3, SSH1, PCYT2, SOX2, CIPC, ZNF16, HSPG2

Column: pcbi.1010761.s009.xlsx-Epi_GEMs-V4638
Genes (41): HACD1, CXCL9, CCDC152, FBXL3, FYRD1, LRIG2, SESN2, MIIP, S100A8, SLC35E2B, CNOT10, ESM1, IL6ST, HMGB2, DLL4, MCTP1, PPFIBP1, ANKRD42, ST3GAL5, MMP2, EPB41L3, ZNF417, CEP85L, CAVIN2, RAMP2, DNAJC16, TBX21, TMTC2, F8, GMEB1, SOX9, ARK2C, NACC2, AGO3, IFFO1, TMEM65, TDRD7, ZC3H18, SLC60A2, RGP1, P4HA1

Column: pcbi.1010761.s009.xlsx-Epi_GEMs-V4639
Genes (46): MILR1, THBD, LOXL2, ZNF700, RYBP, TMEM164, VPS36, RBM34, PDE9A, TLE1, GPHRB, GPR27, PAQR8, ZDHHC2, TUBB2A, ECM2, RTP4, PBX4, KLF8, TMEM255B, PLEKHG3, TFPI, COL10A1, PAPPA, NOXA1, TMEM191C, MICAL3, ARHGEF26, GPR82, IL21R, NNMT, MSL2, THSD1, GASK1B, USP25, P2RY13, GGA3, ZNF512, TMEM181, TMF1, ZMYM3, UVRAG, RFESD, CKS2, FBXL17, PAQR6

Column: pcbi.1010761.s009.xlsx-Epi_GEMs-V4640
Genes (45): SLC40A1, PLAC9, IGSF8, EID2B, FGD2, AGAP4, HSPA6, TRIM46, PWWP2A, SLC16A7, TUBB6, MROH1, SERPINI1, AARSD1, KIAA0930, ENO2, EXOC2, MVD, AGAP6, ADRB2, ARHGEF9, NCOA2, INTS4, ZNF736, FHIT, COXFA4L2, FGFBP3, FCGBP, DPF3, CPM, SERPINB8, MMP1, PFKFB3, ZNF28, GRHL1, PDE7A, FAM177B, SEMA6A, OGT, SLC25A30, B3GNT7, HS3ST3B1, CLASP1, YJU2B, CHUK

Column: pcbi.1010761.s009.xlsx-Epi_GEMs-V4641
Genes (42): HEY1, GPR171, ANKFY1, EXTL3, IFIT5, BLTP3B, LILRB4, TRAK2, RIC1, DRC12, IRS2, UBR2, ZNF26, PHLDB3, GPX3, SPON2, NFKBIA, PPP3R1, TRAF6, CRADD, ADAP1, LAYN, RGS16, TMEM200A, FAM111A, HMBOX1, GMFB, ZNF25, LIM2, ATP6V0A2, EIF5AL1, SMCO4, ARHGAP17, ZNF225, SLC25A37, RANBP9, VMO1, MMP7, TLR2, C1orf56, C16orf54, CAMKK2

Column: pcbi.1010761.s009.xlsx-Epi_GEMs-V4642
Genes (46): STAP1, ZNF77, VNN1, FAM193A, PIF1, C2orf42, AHR, WDFY2, KLRK1, DSC2, DGCR8, VSIG1, ARID3B, MAOB, RBM10, ARHGEF26, ARSG, EPCIP, CNEP1R1, TMEM120A, SLC33A1, ZFHX3, CRIM1, THAP6, SS18L1, C15orf40, DMKN, ZNF740, NMUR1, PRICKLE4, ARID1A, ENG, DRC12, TACSTD2, MYBL1, COL1A2, CHN2, SPMIP4, NID1, PITPNC1, AFF1, KIFC2, GPALPP1, FAM184A, TMEM116, GUCY1A1

Column: pcbi.1010761.s009.xlsx-Epi_GEMs-V4643
Genes (42): LGALS8, TSPOAP1, PRDM1, PPP6R1, ZNF738, SNX22, AZI2, PCNA, SP1, SPMIP8, PLK1, BMF, HEMK1, KLF12, HAUS3, CLMN, ELMO1, LY6G5C, GLE1, FURIN, GRAMD4, TBC1D2B, H1-3, PLAAT2, MAP1LC3A, CDAN1, ST6GALNAC6, MSI2, ANK3, MAN2C1, ADAM19, GPR183, TCF7L2, OSBPL5, GTPBP1, TRMO, RMDN2, ZNF169, DYNLT2, ENGASE, KIAA0586, SLC25A53

Column: pcbi.1010761.s009.xlsx-Epi_GEMs-V4644
Genes (46): MEST, ZNF395, GTSF1, FAM174B, PROSER3, SHC1, TTL, KCNE3, NLRC3, PSCA, VPS52, NFKBIA, ZNF764, LCAT, ZSCAN16, TMUB2, STC1, NECAP1, PANK4, EXOC2, SLC38A12, IKBKE, KBTBD2, FCRLA, ADAMTS9, STRADA, ZNF699, KLHDC7B, EXOC8, ARHGEF37, CCL19, ZNF37A, XRN1, STXBP5, TSC2, TNNI2, KLHL3, KRT75, ZNF74, PIK3C3, LZTR1, USP21, FAM110A, UQCC5, SLC25A20, GTPBP2

Column: pcbi.1010761.s009.xlsx-Epi_GEMs-V4645
Genes (45): COL14A1, KIAA0319L, EREG, CXCL17, ZNF48, KDM4C, KLRK1, ZNF592, IGFLR1, APOL3, NIBAN3, TTPAL, CENPM, ITFG2, FBXO32, TMEM176B, HCAR3, FMO5, UBE2Q1, BCL2A1, INTS15, BAHD1, FBXW7, BLTP3B, TAS2R4, EED, SYP, GIGYF1, ZNF786, ATP1B3, RGS5, SERPINB7, MAP3K10, SLC35A1, CALHM2, ZNF764, SRBD1, KRT1, TXNDC16, TIMP3, LRIG1, CD2, LMTK1, DPYD, C5orf22

Column: pcbi.1010761.s009.xlsx-Epi_GEMs-V4646
Genes (44): TCOF1, INO80B, SH2B3, CD55, JSRP1, MAP3K5, GJB2, TBC1D9, NECTIN4, VNN2, ZNF467, SLC25A24, HIPK1, IPO8, KRT6B, FILIP1L, NABP1, STX1A, C5orf22, ZNF222, GPALPP1, GRK3, RSAD1, PLXNB2, TRIM35, FXYD7, ATXN7L2, KRT8, DUSP14, PEAR1, RARA, AGO4, IL33R, LRP3, PATL2, IL2, CCNA2, CIC, MED17, AGL, CITED2, ELMO1, TSPAN7, CSAD

Column: pcbi.1010761.s009.xlsx-Epi_GEMs-V4647
Genes (41): LRRC27, PXYLP1, TRAPPC10, SCAI, HSPA1L, S100A16, ZNF124, APMAP, SLC16A11, CXCR5, GPR155, CRKL, IER3, FBXL4, LYPD2, RFNG, PPM1L, ZNF10, AGAP6, ATP10D, SRCAP, RBP7, AEBP1, CAMK2G, GALNT10, TLR6, ETV1, PRRT2, PHKG2, SCPEP1, C20orf204, TMEM131L, MICU2, HECTD4, AKR1C3, TIMP1, KLHL12, UAP1, GSTM3, MMP1, ZNF248

Column: pcbi.1010761.s009.xlsx-Epi_GEMs-V4648
Genes (39): PRAM1, ZNF121, RAMP1, CCL3L3, ZNF689, GJB2, ZNF841, TMEM161B, ZNF799, STRN4, SEC24A, PIM2, IL18R1, TNFRSF1B, PALM, ZSWIM4, FNIP2, NRDE2, CLDN3, SLC43A1, PBX3, DZIP3, RBM45, GNL3L, ZNF230, FRY, CD52, ARPIN, SNX14, SLC4A7, PLAGL1, ASS1, PLPP3, MMP9, SEC23A, MED13, ABCA5, INPP5B, PIK3AP1

Column: pcbi.1010761.s009.xlsx-Epi_GEMs-V4649
Genes (41): ZNF333, RGPD5, HCFC2, MPP7, VAMP4, IPMK, SLA2, IFT38, MTF1, TIMP3, DENND11, TTC38, COL1A2, ALDH5A1, MYCT1, ZNF678, ZNF251, RBKS, MBOAT7, SAMD10, CLNK, RBM41, ERGIC1, PCBP3, ULK1, FLCN, SH3YL1, WDFY2, MED16, CABLES2, SLC36A1, ULK4, PHKA2, LIPT1, ZBTB11, DFFB, IFFO1, POLG2, MITF, MICB, MFGE8

Column: pcbi.1010761.s009.xlsx-Epi_GEMs-V4650
Genes (44): RBM15, ALDH1A3, USP4, ZNF37A, LIPH, AP5B1, CLDN15, NRL, DISC1, ZSCAN25, FIZ1, ARHGEF2, PPM1M, ZNF431, ADAMDEC1, PLCXD1, STRIP1, CCR6, WDSUB1, ZNF692, PTBP2, TAF6L, SMIM5, CALHM6, IFI44, ITGAX, CSGALNACT2, ZEB1, LGALS3BP, FXYD1, PLA2G2A, SFXN3, WDR26, ZNF740, ZNF700, NTS, PIAS3, SPATA6, GABARAP, AKR1C3, KLC1, PHC2, H3C10, C6orf47

Column: pcbi.1010761.s009.xlsx-Epi_GEMs-V4651
Genes (42): DPY19L3, PMEPA1, KCNJ8, KRTDAP, ADGRG5, ANKDD1A, BMPR2, ZBTB43, FGD3, TF, TNFRSF9, ELMO1, TENT4B, PDE4A, PRRC2B, RPS6KA3, SERPINF1, SLC35E2B, ASNSD1, MS4A1, GRK5, TMEM71, ELF4, MEF2A, E2F5, B3GALT4, CAPN12, HIGD1B, ADPRM, PMCH, RAB9A, WDSUB1, ATG16L2, ADH7, C20orf204, FRMD8, CYSRT1, ZNF586, COL19A1, MICB, BICRAL, ANXA3

Column: pcbi.1010761.s009.xlsx-Epi_GEMs-V4652
Genes (45): MT2A, ETV7, APOBEC3A, STXBP3, S100A13, MDM2, ZNF280C, MIA2, ZNF510, C1orf54, PIP4P2, FHL1, CCR5, INSL3, YLPM1, APBB3, RBM27, MBD5, SRCAP, AP2B1, MNMIP1, CTCF, SIGLEC10, MICAL1, ZNF16, ZNRF2, DOCK5, MCAM, ESAM, CNR2, KLF16, GPD2, USE1, DYRK2, GPR132, ZNF606, SACM1L, N4BP2, ZMYM3, SLC2A3, COL4A1, MTMR12, ZNF517, NDE1, ZNF276

Column: pcbi.1010761.s009.xlsx-Epi_GEMs-V4653
Genes (43): ARID1A, SLC25A20, NBPF10, GOLM2, DENND6A, EDRF1, RABL2B, ASAP1, TNFSF15, EME2, RNF138, UBE2G2, ZNF76, STAM2, STAG3, CRABP2, PIEZO2, ZNF776, MCOLN2, ITPRIP, COQ10A, KIF21B, LGALS7, AHNAK2, HELZ2, POLG, SH2B3, TNFRSF25, TASOR, PPIL2, DXO, EIF2AK3, CD2, DUSP16, FBXW8, TMEM267, ADAT2, MMP1, IKZF2, TTLL3, JAM2, BCL6, MOAP1

Column: pcbi.1010761.s009.xlsx-Epi_GEMs-V4654
Genes (40): ETV2, TRAK2, RSAD1, WDR27, GXYLT1, EXD3, RASGRP1, EGR2, ZNF573, PRKACB, CRABP2, EFNA1, PRDM1, ZNF577, PDZD4, RFESD, UPK1B, ERO1B, CEP85L, MDM2, BRD3, ZNF417, TP53INP1, ZNF548, RAPGEF2, ANKFY1, BCDIN3D, AGGF1, UBE2G2, OTULINL, ADCY4, APOBEC3A, SMOC2, HSH2D, CD55, ZMYND11, ZNF865, STK39, TRPM7, PPP2R5A

Column: pcbi.1010761.s009.xlsx-Epi_GEMs-V4655
Genes (39): MBD3, CYTH3, DENND1A, CEP250, FYRD1, KLF9, TBC1D24, CCNB1, NCALD, HSP90AA1, ZSWIM6, TRANK1, CACUL1, TMPRSS11A, CA2, NOMO1, WDR7, FAM53C, ETFBKMT, ACP6, PROCA1, KLF5, CCNT2, ZRSR2, IGFBP7, KLRK1, HGF, SERPINB3, ACKR3, BANP, CD68, GNPAT, HELB, ARSA, GTSF1, PLIN2, GMEB1, FCHSD1, TMEM143

Column: pcbi.1010761.s009.xlsx-Epi_GEMs-V4656
Genes (47): PLXND1, ATP11B, THY1, CCN1, GTF2IRD2, PBXIP1, NKRF, CYTH3, RINL, C1GALT1, RPA4, ARHGEF3, C2orf69, BORCS6, TNFRSF17, TCAP, TRIM73, HNRNPUL2, TCF7, TSPAN7, OSBPL5, C2CD5, SLC2A3, NCOA3, FANCB, DCAF5, LUM, CST6, GJB2, MED13, GREM1, EPHA2, ABHD13, RNF6, MR1, POLH, BRAF, ADAM15, DHRS9, ZNF385D, BLTP3B, ZFYVE28, ZNF701, MFHAS1, ZAP70, FCER1A, FLVCR1

Column: pcbi.1010761.s009.xlsx-Epi_GEMs-V4657
Genes (43): ZSWIM9, TXNRD1, SRGAP2B, SEMA4A, KLRF1, DHRS9, P2RY10, RCHY1, ZBTB37, PCYT2, ZNF2, CLDN10, ARL17B, WDFY4, NGLY1, PRR14, ZNF395, KLRG1, PTGDR, LAPTM4A, CACNA2D4, METTL8, ZNF25, CRYAB, TTC22, QRICH1, STMN1, FBRS, AHNAK2, METRNL, XYLT1, CNKSR3, RNF103, ZNF184, VPS33B, KRABD2, FRAT1, PDZD8, FAS, GPR15LG, AGAP6, TMEM100, CDH23

Column: pcbi.1010761.s009.xlsx-Epi_GEMs-V4658
Genes (44): ALG11, SIN3B, ACSS2, INTS4, TTC21A, TMEM120A, ZNF784, BAHD1, USP51, PARD6B, MAN1C1, ARHGEF40, TNFRSF12A, LYN, DGLUCY, JARID2, LRRC37A2, BTN3A1, ADM, CDC20, HYAL2, NFYA, AKNA, TIMD4, BCO2, ARID3A, MT1X, SCYL2, MAN1A1, SLC35E1, ADA, ALOX5, CTBP1, CPD, SCGB1A1, ATXN7L2, RPTOR, SEC23IP, DENND1B, VPS54, RND1, ZFYVE16, IL2, SRGAP2C

Column: pcbi.1010761.s009.xlsx-Epi_GEMs-V4659
Genes (39): UBE2Q1, INPP4B, ALDH1A3, BRD9, CUL9, ACP3, MMP9, ZNF200, MTMR1, KLRF1, RALGAPA2, ERRFI1, PIEZO2, MLLT10, LRRC75A, SH2D3C, PLVAP, TMEM229B, ADCK1, CEPT1, USP11, ZBTB24, SSX2IP, PROSER1, GATA3, NDRG2, ZFP30, RPRD1A, COL17A1, KYNU, GPALPP1, NFAM1, CYB5D2, ARPIN, ZNF836, MGRN1, PRELP, MORC3, STAMBPL1

Column: pcbi.1010761.s009.xlsx-Epi_GEMs-V4660
Genes (43): MAST3, SECTM1, ZNF316, ERCC6, SDR16C5, NKRF, LGALS2, SLX4, LBH, TNRC6C, TCTA, CCDC3, DYRK2, SLC25A40, ZKSCAN8, SFRP1, CLEC10A, GATAD2B, HASPIN, CCDC88B, UCHL1, CENPT, DENND5A, ZFP62, ZNF502, MORC3, SOS2, CISH, POC1B, GFI1, H2AC25, U2AF1L4, CD69, SQLE, FCER1G, CLSTN1, NREP, CPAMD8, ZNF382, EEF1G, KCNE3, AKR1C1, EPHX2

Column: pcbi.1010761.s009.xlsx-Epi_GEMs-V4661
Genes (46): CYP27A1, HYCC2, SAMTOR, LMCD1, MMAA, INPP4A, C2orf42, EML3, MAML3, ZNF181, ATP6V0A1, MT1F, RSAD2, COX7A1, SH3TC1, IER2, ZSWIM8, TINAGL1, ZFP90, LCAT, DAAM1, CTSS, MT1E, GTF2H2C, NPIPB15, HVCN1, CEP126, PI16, PPOX, VIPR1, ABRAXAS1, TCEANC, MTMR9, MFSD8, WDR82, RPS6KA3, C19orf47, ATP1A3, ATG14, SORL1, LCOR, CTSC, NPRL2, C1QA, EHMT2, BCO2

Column: pcbi.1010761.s009.xlsx-Epi_GEMs-V4662
Genes (43): ACTC1, CA2, TCF20, FRMD4B, AURKB, DIP2B, ASRGL1, ZNF335, CBL, CD70, UBASH3B, IRGQ, RAD54L2, ELK3, ANGEL2, GDF11, RIT1, FCGBP, ANKRD13A, SEMA6B, F2RL3, FYCO1, GADD45G, PTPRO, TDRD3, SLC35E2B, RLF, ADAMTS6, THY1, CHKB, SLC2A11, MMP23B, ZNF43, PYROXD1, ID1, WASHC2C, TBP, RANBP10, HMG20A, ITPK1, DCAF8, TMLHE, APBB1

Column: pcbi.1010761.s009.xlsx-Epi_GEMs-V4663
Genes (43): LMOD3, PRRT2, CYP24A1, USP9Y, LPAR2, MAP3K7, RNF19B, IKBKB, P4HA2, SLF1, FKBP4, MAP3K10, HAS2, RBM43, THAP1, GSTP1, NRL, TSLIG3B, ADCY7, ZCCHC8, TLR10, POLM, TET2, NCR1, ALKBH6, THADA, GPNMB, SIMC1, PDK3, ZSCAN25, TAF6L, TRAPPC5, TDRD7, NAAA, SIRPG, PRKAB2, GSTA1, TRIM41, ARMC7, FAM8A1, KRT81, FANK1, SBSN

Column: pcbi.1010761.s009.xlsx-Epi_GEMs-V4664
Genes (40): AQR, ZNF677, TRIM73, SF3A2, EBLN2, CYP3A5, KLHL27, SRPX, ACYP2, SMARCD3, ZNF414, TNFSF12, USP24, TET3, ARID3B, ZBTB44, TSPYL4, ZNF586, PDP1, ZNF577, CCNA2, TLE1, NEO1, SPIN2B, GKAP1, CHMP6, FAM184A, MAFB, USP38, PPP1R9B, TRIM58, UNC13D, EDNRB, TRIM59, AMIGO2, SLC24A1, KCNJ8, ZNF587B, HIRA, FBXO21

Column: pcbi.1010761.s009.xlsx-Epi_GEMs-V4665
Genes (43): ZBTB41, NEMP2, CXorf38, SPTSSB, TFPI, AGAP6, ITPRIPL1, JMY, TGFBR3L, DDHD2, ZFYVE16, GBA2, USP6, TTC21B, PTCH1, CXXC5, CDKN1C, VPS45, TENT4A, CCDC141, TCEANC, LILRB3, LAMP5, YOD1, MCTP2, GEM, CEP295, FAIM2, PXK, MMP10, CCDC159, RIC1, MAPRE2, RGL4, C12orf60, GMPR, ZNF585A, ZNF248, SNX30, EZH1, GCH1, FUCA1, SENP5

Column: pcbi.1010761.s009.xlsx-Epi_GEMs-V4666
Genes (41): APLNR, CCDC71L, TUBGCP4, NPHP3, MYADM, GBA2, ZBTB43, RNF39, MCOLN1, GPATCH2L, PSTPIP2, ZDHHC18, ZFAND2A, EXOC8, ZNF430, PRSS22, ADGRL2, AMDHD2, DNMT3A, HIRA, ZNF169, KRI1, REV3L, ABCD4, TRMT10B, HELB, FAM184B, P4HA1, CCDC91, RBM12B, PRR14, PODXL, PER1, TIAM1, MICB, AGTPBP1, GATD3, FSAF1, ZNF500, GPR155, PIEZO1

Column: pcbi.1010761.s009.xlsx-Epi_GEMs-V4667
Genes (41): MBNL3, GNG8, MMP12, DBF4, CTSL, CA2, C2CD4B, HBEGF, SLC2A6, ACP6, INPP5B, NCALD, PGLYRP2, TMOD2, IL13RA2, FAAP100, VPS26B, CGAS, ANKS3, CD83, WDR7, B4GALT5, SSX2IP, KLHDC10, MYB, METRNL, RELN, HTRA1, KLRB1, RASA3, SLC12A6, EXOC8, CRTC3, MUC1, GSAP, ZNF687, CRLF3, NCR1, KIZ, SLC60A2, ATP10D

Column: pcbi.1010761.s009.xlsx-Epi_GEMs-V4668
Genes (46): RALGAPB, ZNF385D, SNX22, ZKSCAN8, CCDC191, ZNF785, SERPINB8, TCN2, DUSP2, ZBTB22, NCALD, PIKFYVE, DSP, KIAA0319L, MT1M, ZNF611, ZNF764, ZSCAN18, LTBP4, FBXL20, NINL, NEU3, CST6, ARHGAP24, TLK1, TRIM33, ATAD2B, JAML, MPPE1, RAB37, ZSCAN26, CCL4, FANCA, HFE, METTL22, NAA16, CTSB, ZBED2, TMPRSS2, PERP, DENND6B, ARHGEF37, LAMB2, IKZF2, STX12, SESN1

Column: pcbi.1010761.s009.xlsx-Epi_GEMs-V4669
Genes (36): ZNF251, LRIG2, CRACR2A, C6orf136, ARAP2, SETD4, IL4R, IKZF4, TAF6L, IFI6, PKIB, INTS1, HIPK1, EP300, WWTR1, PIGG, DGCR8, DENND4B, RARA, ZNF683, ZNF417, NAA40, GOLGA7B, ALDH2, MCRIP2, TPK1, TRIM39, FANCA, ZNF236, C2CD2L, APC, BMI1, SERPINB13, FGFBP2, TFR2, ZDHHC2

Column: pcbi.1010761.s009.xlsx-Epi_GEMs-V4670
Genes (44): STK32C, ZNF615, HDAC7, TMEM176B, FAAP100, ABHD14A, KRT6C, CAMK1, BRAF, N4BP1, ZNF585B, CALML5, PIGN, SERPINI1, EPS8, TBCCD1, CHI3L1, SWT1, SLC10A7, YLPM1, EFEMP1, SCAI, BST1, RAB20, GPR132, HDAC10, ANKDD1A, S100A7, PIK3R1, SMAGP, FYCO1, NUDT19, PADI4, PARP12, ZNF101, MAP2K4, SP140, AMMECR1, HRH2, JUN, ZFR, NKG7, NCF2, RTP4

Column: pcbi.1010761.s009.xlsx-Epi_GEMs-V4671
Genes (43): ZFYVE26, EGR3, BPIFB1, FZD10, MIGA1, CAAP1, LYN, USP32, USP38, PIEZO2, ZNF41, TACSTD2, TMEM267, AP1S3, RNASE7, PLCL2, FXYD1, FAM13B, DYSF, SCGB3A1, LIG4, SERPINI1, RPTOR, KLHL6, RPS3, AP4B1, GBA2, TMIGD2, PGBD4, GTPBP2, PTGER4, ALDH3A1, SPRR2D, CPLX1, EPHA4, DUOX2, NDRG1, HOXB3, RHOU, UTS2, LTB, TUBB2B, TGFBRAP1

Column: pcbi.1010761.s009.xlsx-Epi_GEMs-V4672
Genes (44): RUFY1, CST7, SLC35E2B, MLKL, OXR1, SESTD1, USP19, GPR132, MED14, SH2D1A, ADAM12, KYNU, NKG7, STS, ZNF577, NHSL2, KCNN4, TOP2A, GPD2, FAM167B, WDR6, SYNE3, TCAF2, GTPBP10, IKZF3, SUMO4, TYW1B, TSLIG3C, EPHB6, POLI, WDFY3, POMT1, ZNF628, HDC, BNC2, ZRANB1, RNASE1, ZNF780B, MAP2K6, XCL1, SLC12A6, JAK2, ZFYVE27, DNAJC27

Column: pcbi.1010761.s009.xlsx-Epi_GEMs-V4673
Genes (45): PIK3R1, SERPINA1, TIRAP, ZBTB18, BACH1, MAGEH1, PDLIM1, CEACAM6, IGFBP2, POU3F1, S100P, SEL1L3, FBXO11, FOXO1, ZNF230, TRIM25, RFWD3, RAB20, KLHDC10, TNFAIP6, PRIMPOL, PDE4A, AKAP10, LAIR2, UGCG, RFTN1, KIAA0513, JAKMIP1, CCDC102B, SPSB2, OTULIN, COL6A2, LRG1, TNNT3, ZNF467, JUN, DIABLO, CLIP4, MCRIP2, STAB1, TRAF1, GNA15, RENBP, WDTC1, ESF1

Column: pcbi.1010761.s009.xlsx-Epi_GEMs-V4674
Genes (44): WIPF3, LIPE, CCL3, GMPR, TNS2, RAP1GAP2, NUSAP1, ZNF429, CALCRL, TOPORS, CPE, ZCCHC3, TNFSF15, SUGCT, ASCL2, ACTB, FAM3D, SULF1, TTC9, DGKE, PRPF3, CIPC, ETV2, CD300E, PELI1, CLCN6, TRMT2B, NCCRP1, GPRIN3, EP400, COXFA4L2, ARHGAP24, ALG11, EGFL7, INPP4B, MAP3K8, CHMP7, PIGG, HUS1B, DXO, ZNF550, DOK3, HERC1, ZNF589

Column: pcbi.1010761.s009.xlsx-Epi_GEMs-V4675
Genes (42): PLEKHO2, C5orf22, NEDD1, CCL3, STMN1, GZMK, ZNF540, KIN, ATP5MGL, AOC1, TRMT6, THBS4, PSCA, ALG11, TAS2R14, EME2, RAB11FIP4, FCGBP, USP21, NR4A1, PAQR8, LRIF1, PIEZO1, FHIP2B, INTS8, SORL1, ZFP14, MTERF2, ULK3, BMP2K, ENTPD4, ALOX5, DYSF, NBR1, IGSF22, FEM1C, MARCO, TRIM73, TRIM58, TTLL3, RFX7, COL6A1

Column: pcbi.1010761.s009.xlsx-Epi_GEMs-V4676
Genes (43): DNAJB4, ZNF544, ZNF320, POLR2A, MAPDA, ANKRD44, CCL11, ANK3, ZBTB35, NFKBIB, ACACB, TNFRSF21, SNX9, TRIM39, SLC25A42, C19orf38, TRAF3, TMEM107, SPNS2, WDR82, MSL2, PDZK1IP1, DENND4B, CYYR1, ZFYVE28, CAV2, CYBB, HSH2D, AP3S2, INTS6L, CPVL, FZD10, BMI1, LEAP2, EGLN1, ZNF419, CSGALNACT2, VPS13B, MTMR10, NR3C1, PGF, TBP, MYLK

Column: pcbi.1010761.s009.xlsx-Epi_GEMs-V4677
Genes (42): USP20, TP53I11, PLCB1, IPMK, GUCY1A1, GBA2, WDR89, PCNX1, GMIP, TSPAN1, ALDH3B1, PPP1R9B, DENND4C, ELMO2, HIGD1B, SMYD4, TCAP, FNIP2, TNFRSF11B, SLC39A9, SYNC, LZTR1, PDK1, KCNN4, BMI1, ZNF136, PDLIM1, TMEM158, PDE2A, KRT16, ZNF44, JAG1, HEATR3, CD160, TNRC18, TRIM23, CPAMD8, ARID3A, TRIB3, RIC8B, ATAD2, ZNF595

Column: pcbi.1010761.s009.xlsx-Epi_GEMs-V4678
Genes (40): ABAT, DRC2, NOCT, WBP1, ATG2A, ZEB2, SBNO2, UAP1, RNF216, MAP9, CALML5, HIPK2, SLC25A20, TM6SF1, RAPGEF6, KLRB1, LSM14B, ZNF561, RFX3, TMEM131L, LRRC8B, KLF8, SEZ6, CCDC180, ANO9, ZC3H6, EPM2AIP1, CCL3, BANK1, PALM, ANKRD35, USP33, FCRL1, ZNF677, MTMR1, NUAK1, PGGHG, S100PBP, ZNF764, RHOBTB3

Column: pcbi.1010761.s009.xlsx-Epi_GEMs-V4679
Genes (41): BST1, TMED8, TRIM39, TOGARAM1, PECAM1, ARHGEF11, KCNMB3, SLX4, RAB8B, SYCE1L, RENBP, PELI3, PDGFRB, KRT86, ORMDL3, ZNF431, KSR1, CD34, KANSL1L, SDC2, SERPINB13, ZNF554, UTY, CA2, CREB3L2, CYSRT1, AEBP2, DUSP18, POLH, LRRC7, RNF24, KCNK5, RARA, CCL4L2, ITPK1, ZNF227, ZMYND11, NCALD, TNNT1, TMPRSS11A, REV3L

Column: pcbi.1010761.s009.xlsx-Epi_GEMs-V4680
Genes (42): GMEB2, ZNF76, TLNRD1, INSL3, YPEL2, S1PR2, RETREG1, STMN3, ABRAXAS1, PIK3R3, DHRS1, FXYD3, FRYL, PITPNM1, CFP, ETV2, MSH3, RAPGEF1, SLC2A6, TF, USP19, CEP128, SEMA4A, CXCR3, TRUB1, RARA, ADAMTS2, SMAD4, YY1AP1, CCDC57, TKTL1, TRABD2A, GIMAP7, PLCG2, PDS5B, SPN, RNASEK, NPL, NKD2, PABIR3, AMN1, SHTN1

Column: pcbi.1010761.s009.xlsx-Epi_GEMs-V4681
Genes (43): SLC11A1, CCDC57, SLC33A1, RNASEK, BLOC1S3, CXCL17, CYB5R1, TSPYL4, HTT, SLC10A7, CEP250, GJB2, LMBRD2, SFXN5, GAS7, BRPF3, RAB29, DENND5A, HNRNPUL2, SPOP, TFCP2, PLAG1, CD3G, STIM1, DENND1A, FAM177B, DCAKD, KCNJ2, GGT1, PHLPP2, GPA33, LTB, YPEL1, SHISA2, SLC1A7, DAPK1, SATB1, MAPK14, ZNF587, IFI44L, ARHGEF3, TLR10, CEP126

Column: pcbi.1010761.s009.xlsx-Epi_GEMs-V4682
Genes (43): CCL2, ZNF14, SPINK2, GPR160, TRIM59, SGMS2, UQCC5, LACTB, FYCO1, CCDC142, KLRB1, ZNF786, RALGAPA2, CBL, GSR, ARHGAP19, UVSSA, RAB33B, HOXD8, LAMB3, RPS27, CCNT1, CLMB, ZNF429, INPP4A, SERPINB7, CENPL, MEF2D, ZC3H18, LAMC2, MYOM2, PAQR7, RAP1GAP2, DHX58, DYRK1B, IL4I1, SP1, IRAK3, SP4, ASCL2, SEZ6, ATP11A, NUP107

Column: pcbi.1010761.s009.xlsx-Epi_GEMs-V4683
Genes (44): OCEL1, RRN3, DENND4C, RUBCN, C19orf47, TTBK2, RASSF2, CHM, MCPH1, FRMD3, POLD4, TTC16, CLASP2, RREB1, METTL17, ZNF512, CD52, ZNF83, TMTC2, ID2, TRIM58, GCNT4, IGFBP5, AOC1, ACSL4, CHMP6, TSPAN13, TMEM87B, PIK3R1, MMD, CBFA2T2, LIMD1, ARHGEF40, SFXN5, IFT38, CCDC126, LYG2, PGAP1, SCML4, CASP10, TYW1B, RGS16, FCRL2, ALPL

Column: pcbi.1010761.s009.xlsx-Epi_GEMs-V4684
Genes (46): CEP350, PDE9A, PREPL, BOD1L1, TNFRSF10D, CARS2, SERPINE1, EMILIN2, GPR82, CXCR5, FZD10, ACTG2, ZNF841, MCM5, DENND11, GDF15, SNX10, THY1, PRRC2B, LIMD1, BORCS6, ARHGAP11B, PGAP3, CDH5, FN1, GOLGA7B, PHLPP2, TBC1D25, STRN4, CATSPERG, WFDC1, CA5B, SOCS1, LYPLAL1, TANGO2, ATXN7L1, PIGM, DYRK2, PTMA, SLC46A3, ZC3H12D, CSTF2T, POSTN, UBE2S, CCDC71L, ZNF251

Column: pcbi.1010761.s009.xlsx-Epi_GEMs-V4685
Genes (42): MAP3K14, TNNI2, CDK5RAP1, DRAM1, MIIP, TMEM120B, POSTN, TOX, NCOR2, GCLM, ZNF773, TMCC3, MSL2, FZD3, FXYD3, NOL9, ITPR1, PLXNB2, UBE4A, SCRN2, URI1, SLC16A10, PARP16, ORMDL3, FGL2, ID4, KCNN4, HACE1, SCAI, PTER, SLC15A4, IGHMBP2, GRK3, ZNF550, FBXO46, SLC25A42, CPQ, ZNF557, UBQLN2, LRRC2, KLF11, ZNF227

Column: pcbi.1010761.s009.xlsx-Epi_GEMs-V4686
Genes (45): CA9, STRN4, PLEKHM1, C2CD4B, MICU2, SYK, CYP2R1, ATF3, H2AC6, KCNJ2, POLG, TRIM39, FCSK, IPMK, FXYD1, INAFM2, AGL, STEAP4, ZNF487, TMEM161B, DNASE1L3, NPC1, SMURF2, FAM184B, TBC1D19, SH2D1B, RBP5, ZNF254, KIDINS220, KLRB1, JAK2, TAF1C, CXCL5, TCFL5, CR2, REM2, SNX10, NUFIP2, MYD88, GJA1, PHF12, PAGE2, EPS8L1, MFSD8, SLC35E1

Column: pcbi.1010761.s009.xlsx-Epi_GEMs-V4687
Genes (40): UBR1, HERC3, ZNF839, SLC5A3, MAU2, IKZF2, ZNF280C, ZBP1, CAAP1, PRKX, BTBD7, ELF4, IDE, ST3GAL5, SLC35E2B, ZG16B, ZNF544, SLC11A1, COMP, ATG7, MRC1, LHPP, ZNF124, AGO2, ELN, PLAC8, PTGR3, LILRB4, CD302, NOTCH1, MPZL2, TCEANC, CD248, SMG5, SEMA3C, ATP6V0A1, DIAPH2, NOL4L, TGFA, KLHDC7B

Column: pcbi.1010761.s009.xlsx-Epi_GEMs-V4688
Genes (38): MSR1, USP21, ZNF587B, RNGTT, HSPG2, ZSCAN16, CLCA2, PTGR3, SACM1L, ZNF559, AP3S2, FABP4, DAPK2, CSAD, ACSS2, CSNK2A2, PRMT7, BRPF3, ADGRE1, GNA13, PGBD2, NDRG2, SMIM8, RASSF3, HDAC7, ITPRIP, HSPBAP1, TMC5, PPM1L, TNFRSF11B, FADS3, MOB1B, CBX4, SOCS3, H2BC21, TAPT1, B4GALT5, ZNF678

Column: pcbi.1010761.s009.xlsx-Epi_GEMs-V4689
Genes (43): GABARAPL1, SMAD7, EIF5AL1, SKI, ATOSA, ZNF333, CLMB, NUP214, TBCCD1, TRPM2, MICAL2, ZNF583, DOCK10, SAMD9, EGR3, PHAF1, CPLX1, SEMA4F, KMT2D, CHUK, FICD, TBC1D31, AMFR, ZNF431, AZI2, EML3, FHL3, FCMR, GNB4, FRAT1, ZNF624, ULK4, ZNF669, ZDHHC2, IKZF3, VMAC, MYH11, CAPS, SGPP1, ABCA2, NAPB, VSIG1, NXPH4

Column: pcbi.1010761.s009.xlsx-Epi_GEMs-V4690
Genes (43): TIAM1, HSD17B7, GABPB2, CD27, XKR8, TIPARP, CTSK, HP, ZNF528, PPP2R2B, PHAF1, MED17, CDYL2, FRS3, ATXN1L, PTGS2, TAB2, CENPM, CITED2, LAMA3, TSPAN7, FLOT2, TSC22D2, FDXACB1, PHF8, MAPK8IP3, SEC23A, TRAPPC11, SRRT, DUSP18, KCTD21, MYL1, NGLY1, CENPB, PRCD, HBA2, ZNF124, CD1D, BACH1, DMXL1, KCNMB3, ETV7, EVI5L

Column: pcbi.1010761.s009.xlsx-Epi_GEMs-V4691
Genes (43): MTERF2, SMG6, USP35, MXRA5, ZBTB7B, PDE2A, FAP, ZNF786, AEBP1, HASPIN, COL7A1, NFATC1, STEAP2, CDK13, P4HA2, LMCD1, ARHGEF37, NXPH4, TRMT2B, YJEFN3, KMT5C, STARD9, LIPT2, CLDN5, PTGDS, KIF2A, CD40LG, FMO4, RFLNB, VAV3, SCYL3, HDDC3, USP19, C11orf96, PAQR3, JAZF1, KIZ, MTG1, SRGAP2C, CYP24A1, SLC6A16, ARHGEF6, GARIN2

Column: pcbi.1010761.s009.xlsx-Epi_GEMs-V4692
Genes (37): CDH13, BOLA2B, MANBA, FAM117A, MAP7D3, DSTYK, CCDC191, ZNF74, WDR37, MTHFR, PRPF18, ADAMTS4, PLCXD1, RIPK2, IL11RA, BTN3A3, BICC1, FZD3, PDE7A, AVL9, CWC25, ZNF426, LAMC1, BEX2, CRLF3, MUC4, HGS, MTFP1, PPP6R3, UTY, FLVCR1, ZC3H8, EOMES, ACAD8, BACH1, PKIG, CD247
